Paper: PMC4561901
Gene lists read by software from the paper's tables and supplementary files (Rummagene). Names were converted to human gene symbols, whatever the organism studied; row order is not kept.

Column: srep13613-s2.xls-Table_S1_Gene_list-Unnamed_1; srep13613-s2.xls-Table_S2_Evidence_Score-Unnamed_1
Caption: Supplementary Tables 1-4
Genes (261): ABL1, ACO2, ACOT7, ACP1, ACTL6B, ADGRG2, AK1, ALDH1A2, ALDH1L2, ALG1, ALG9, APCDD1, API5, APOC3, ARID1A, ARL11, ARL4C, ARX, ATP6AP1, ATP6V0A1, B3GNT7, BCL2L12, BGLAP, BHLHE22, BMI1, C14orf119, CABP2, CACNG8, CASP8, CCDC3, CD2BP2, CD37, CDCA3, CDH8, CDHR1, CDKN1B, CFTR, CHRNA2, CHURC1, CIB3, CILP, CKS1B, CLCN1, CLCN5, CLEC4G, CLIC2, COASY, COLQ, CPD, CPT2, CRYZ, CXCL17, CYB5R1, CYSLTR1, DAP3, DCAKD, DCP1A, DEFB107A, DESI1, DORIP1, DRD2, DSG3, EBF2, ECD, EGFL6, EGFR, EPB41, EPB41L1, ERBB3, ESCO1, EXT1, EYA1, FAM186B, FAM90A1, FANCD2, FGA, FGF23, FKBP8, FLRT3, FNDC3B, GATA2, GATA4, GBE1, GCSH, GJA1, GMDS, GMFB, GNGT2, GNRHR, GP6, GPR61, GPS1, GPX1, H1-0, HDAC1, HIRIP3, HOOK2, HOXA11, HOXD13, HOXD3, HS3ST5, IFNA21, IFNG, IFT81, IGFBP7, IL17F, IL31, IRX3, ITGA7, ITPKB, ITPR1, JADE2, JUN, KCNA3, KCNB2, KCNIP4, KCNJ3, KIF1B, KIF2B, KIF7, KRT20, KRT34, KRT38, KRTAP19-3, LAMP3, LILRB2, LMAN2L, LMCD1, LRIF1, LZIC, MAPK9, MAS1, MATN2, MAZ, MBD6, MCF2, MED9, MFAP1, MIA3, MICALL1, MLC1, MON1B, MPHOSPH9, MPV17L, MRTFB, MSMB, MYH6, MYLK2, MYO1A, MYOC, MYRIP, N4BP2L1, NDFIP2, NGB, NKX2-1, NR1H4, NUP188, OGT, OTC, PAX7, PCDHGB4, PDE1B, PDZK1IP1, PGK2, PHLDB1, PIGV, PIP4K2B, PLCXD3, PNRC2, POLE2, POLR1D, POU4F2, PPIB, PPP1R13L, PPP1R14C, PPP2R1B, PPP3R1, PRDM7, PRR3, PRUNE2, RAB27A, RAB34, RAB6A, RASIP1, RBMY1J, RHCG, RIPK3, RNF113B, RSBN1, RSPH9, RTL5, RTL6, SALL2, SAMHD1, SARM1, SAXO4, SCGN, SGCB, SIRT1, SIX5, SLC17A2, SLC24A3, SLC25A21, SLC29A3, SLC2A3, SLC2A9, SLC35E3, SLC37A2, SLC39A14, SLC39A9, SLC9A6, SLX4IP, SMAD5, SNAP91, SNX10, SP7, SPCS2, SPRING1, STAT3, STK11IP, SUGT1, SUPT3H, SYK, TADA3, TAOK1, TAP2, TGFBR2, TINCR, TM4SF4, TM9SF2, TMEM45A, TNFRSF10C, TRIM24, TRIM26, TRIM8, TTC4, TWNK, TYR, UBE2V1, UNK, USP17L2, UXT, VN1R1, VSX2, WT1, XAGE5, XK, ZACN, ZC3H11A, ZC3H12A, ZC3H3, ZDHHC4, ZMYM1, ZNF221, ZNF229, ZNF385B, ZNF397, ZNF540, ZNF557, ZNF66, ZNF677
